Paper: PMC12901942
Gene lists read by software from the paper's tables and supplementary files (Rummagene). Names were converted to human gene symbols, whatever the organism studied; row order is not kept.

Column: sj-docx-1-cat-10.1177_10760296261422488.docx-0-Table_S1_Genome-wide_Significant_Genetic_Variants_Identified_in_the_Four_Adiposity_Axes_8
Genes (32): ZC3H11B, RAI1, VEGFA, PEPD, RASIP1, POLD3, CACNA1S, DLG1, FGF9, NYAP2, ARL15, RIMS2, KLF5, PIGU, EYA2, RSPO3, ANAPC1, SPRY2, PDE3A, SLC12A2, FBLIM1, EBF1, IRS1, CDKN2C, PNPLA3, SLC30A5, COBLL1, TM6SF2, FTO, FZD8, PDGFC, MTMR3
